Paper: PMC3779841
Gene lists read by software from the paper's tables and supplementary files (Rummagene). Names were converted to human gene symbols, whatever the organism studied; row order is not kept.

Column: v1.xml-Table_1-Reported_ERK1_2_Substrates
Genes (10): DYNC1I2, DYNC1LI2, EGFR, ERF, KSR1, NUP153, RPS3, SORBS3, STMN1, TPR

Column: v1.xml-Table_1-Unnamed_3
Genes (10): ARHGEF17, CDC42EP1, CDC42EP2, DOCK1, GIGYF2, GLI2, IRS2, PDXDC1, RBPMS, STK10
